Paper: PMC10074045
Source: Rummagene, which extracts columns of genes from supplementary tables. Genes are given as human symbols even where the study used another organism, and not in the table's order.

Column: ADVS-10-2207693-s001.xlsx-Sheet1-Supplemental_Table_1_Genes_significantly_changed_by_DFO_in_Organoid_p_0_05; ADVS-10-2207693-s001.xlsx-Sheet1-Unnamed_1; ADVS-10-2207693-s001.xlsx-Sheet1-Unnamed_2
Caption: Supplemental TableS1  Click here for additional data file
Genes (782): AADAT, ABCA12, ABCA4, ABCB1, ABCB11, ABHD2, ABLIM3, ABTB1, ABTB2, ACE2, ACSS2, ADAMTS9, ADGRF1, ADH1C, ADH6, ADM, AHNAK2, AHR, AIFM3, AKAP12, ALAS1, ALDH1L2, ALDOC, ALOXE3, AMIGO2, AMOTL2, ANGPTL4, ANO7, ANTXR2, ANXA1, ANXA3, ANXA6, APOL1, APOL2, AREG, ARHGAP11A, ARHGAP29, ARHGAP31, ARHGDIG, ARHGEF19, ARL14, ARLN, ARRDC4, ASCL2, ASF1B, ASPM, ASRGL1, ATAD5, ATF3, ATG2A, ATOH1, ATOH8, ATOSB, ATP13A2, AURKB, B4GALNT3, BACH1, BAIAP2L1, BAMBI, BCAT1, BCL10, BCL2L1, BCL7A, BDKRB2, BEND3, BEST2, BHLHE40, BHLHE41, BIRC3, BIRC5, BLM, BMP2, BNIP3L, BNIP5, BRCA1, BRCA2, BRIP1, BRME1, BTG1, BUB1, BUB1B, C11orf86, C17orf67, C1orf116, C21orf58, C4orf46, C9orf152, CA2, CA9, CACNA1C, CACNA2D2, CALB1, CALB2, CAPG, CAPN9, CARD6, CAVIN1, CBFA2T3, CBLB, CCDC34, CCL20, CCN1, CCN2, CCNB1, CCNB2, CD163L1, CD200, CD55, CD58, CD59, CD68, CD8B, CDA, CDC20, CDC25A, CDC42EP2, CDC45, CDC7, CDCA2, CDCA3, CDCA5, CDCA7, CDCA7L, CDCA8, CDH24, CDHR2, CDHR5, CDK1, CDK4, CDKN2B, CDKN2C, CDKN3, CDT1, CEACAM1, CEACAM5, CEACAM6, CEACAM7, CENPA, CENPE, CENPF, CENPU, CEP55, CHAF1A, CHAF1B, CHEK1, CHP2, CIDEC, CIT, CKAP2L, CLCA1, CLCA2, CLDN12, CLDN23, CLSPN, CLU, CNTRL, COL17A1, COL6A1, CPE, CPEB2, CPEB4, CREB3L1, CRYBG2, CSRNP1, CTSE, CTSS, CXCL1, CXCL16, CXCL8, CYP2S1, CYP3A5, CYP4F11, CYP4F2, CYSTM1, CYTIP, DAPP1, DCBLD2, DDN, DDX60, DENND2C, DEPDC1, DEPDC1B, DHRS3, DHRS9, DIS3L, DKK1, DLGAP5, DLL1, DLL4, DNA2, DNAH12, DNAJB9, DNMT1, DSG3, DUOX2, DUSP1, DUSP10, DUSP14, DUSP4, DUSP5, E2F1, E2F2, E2F8, ECE1, ECM1, EDN1, EFNA2, EFNB2, EGLN1, EGLN3, EGR1, EHBP1L1, EHD1, EHD4, ELAPOR1, EMP1, ENO2, EPAS1, EPHA2, EPHB3, EPS8, EPS8L1, ERO1A, ERRFI1, ERVMER34-1, ESCO2, ESPL1, ETS1, EXO1, F2RL1, F3, FA2H, FABP1, FAM111B, FAM13A, FAM25A, FBXO32, FEM1C, FEN1, FKBP5, FLG, FLNC, FLRT3, FMOD, FOS, FOSB, FOSL1, FOSL2, FOXM1, FOXO3, FOXQ1, FRMD5, FSTL3, GADD45B, GALNT8, GAN, GATM, GBE1, GBP3, GCNT3, GDF10, GDF15, GDPD3, GEMIN5, GFI1, GINS1, GINS2, GIPC2, GJB3, GJB4, GK, GLRX, GLS, GMNN, GNA13, GNG4, GOLIM4, GPC1, GPRC5A, GSDMB, GSTM1, GTPBP2, GTSE1, H1-2, H2AC6, H2AX, H2BC21, H2BC5, H3C4, H4C8, HAPSTR1, HBEGF, HDAC9, HELLS, HELZ2, HEPACAM2, HERC4, HERC6, HEXIM1, HHLA2, HIVEP2, HJURP, HKDC1, HMGA2, HMGB2, HMGN2, HMMR, HMOX1, HPDL, HR, HS3ST1, HSD11B2, HSD17B2, HSD3B1, IDS, IER3, IER5L, IFI16, IFI27, IFI44, IFI6, IFIT1, IFIT2, IFIT3, IFRD1, IGFBP3, IGFL2, IL1A, IL1B, IL1RN, IL2RG, IL32, IL37, IL6R, INO80C, INSIG2, IRAK2, IRF1, IRF6, IRF7, IRF8, IRF9, ISG15, ISG20, ITGA2, ITGA3, ITGA9, ITGB7, ITLN1, ITM2A, ITPKC, JAML, JOSD1, JUN, JUND, KCNH6, KCNK1, KCTD11, KDM3A, KIAA0040, KIF11, KIF14, KIF15, KIF18B, KIF20B, KIF22, KIF23, KIF2C, KIF4A, KIFC1, KIT, KLF2, KLF6, KLF7, KLK10, KLK12, KLK15, KLK3, KLK4, KNL1, KNTC1, KPNA7, KRT15, KRT20, KRT6A, KRT6B, KRT80, L1TD1, LAMA3, LAMA4, LAMB3, LAMC2, LARGE2, LATS2, LCN2, LDLR, LGALS1, LGR5, LIG1, LIPH, LMCD1, LMNB1, LMO7, LPIN1, LPIN2, LRIG3, LRP10, LRRC1, LRRC26, LRRC45, LRRCC1, LUM, LYPD3, LYST, LYZ, MAD2L1, MAFF, MALL, MAP1LC3B, MAP7D1, MB, MCM10, MCM2, MCM3, MCM4, MCM5, MCM6, MCM7, MDC1, MDFI, MEF2D, MEGF6, MEX3A, MFNG, MIDN, MIS18BP1, MKI67, MMP1, MMP10, MMP7, MPZL3, MSH2, MSLN, MT1A, MT1E, MT1F, MT1X, MTCL1, MUC1, MUC17, MUC20, MX1, MX2, MXD1, MYB, MYBL2, MYCL, MYEOV, MYH15, MYPN, NABP1, NASP, NAV3, NCAPD2, NCAPD3, NCAPH, NCEH1, NCOA3, NDRG1, NDRG2, NECTIN2, NEDD9, NEIL3, NEK2, NEU1, NEURL1, NFKB2, NMU, NOTCH1, NPC1, NR4A1, NR4A3, NSD2, NT5DC2, NUF2, NUP210, NUSAP1, NXPE1, OAS1, OAS2, OASL, OPTN, ORC1, OSGIN1, OXGR1, P3H2, P4HA1, P4HA2, PALM2AKAP2, PAM, PARD6B, PARP1, PARPBP, PASK, PATZ1, PBK, PCCA, PCDH1, PCLAF, PCNA, PDGFA, PDLIM7, PFKP, PHLDA2, PHLDA3, PI3, PIF1, PIM1, PIMREG, PINK1, PITPNC1, PKIB, PLAC8, PLAUR, PLCXD1, PLIN3, PLK2, PLOD2, PLXNA3, PM20D2, PMAIP1, PMEPA1, PMFBP1, PMP22, PNMA1, PNPLA2, POGLUT3, POLA1, POLD1, POLE2, POLQ, POU2F3, PPARD, PPARGC1B, PPBP, PPFIA4, PPL, PPP1R15A, PPP2R5B, PRAP1, PRC1, PRDM1, PRIM1, PRR11, PRSS22, PRSS3, PRTFDC1, PSIP1, PSORS1C1, PSRC1, PTAFR, PTGR1, PTPRH, PTPRO, PTPRR, PTTG1, PXYLP1, RAB26, RAB27A, RAB30, RAB3B, RACGAP1, RAD51AP1, RAET1L, RAP1GAP, RAP2B, RAPH1, RASD1, RASD2, RASGRP3, RASSF6, RASSF8, RBL1, RBM24, RECQL4, REN, REP15, RETNLB, RETREG1, RFC3, RFC5, RGMB, RHBDL2, RHOB, RHOC, RHOD, RHOF, RHPN2, RIGI, RIOK3, RND1, RND3, RNF157, RNF19A, RNF19B, RORA, RP1, RRAD, RRAS, RRM1, RRM2, RSAD2, RTN2, RTN4RL1, S100A11, S100A2, S100A4, SACK1D, SAMD4A, SAMD8, SAMD9, SAMD9L, SAPCD2, SAT1, SAV1, SCEL, SDC4, SDCBP, SDCBP2, SDR16C5, SELENOM, SEMA3B, SEMA4B, SEMA7A, SERPINB2, SERPINB7, SERPINB8, SERPINE2, SERTAD1, SFN, SFXN2, SFXN3, SGK1, SH3TC2, SKP2, SLC16A3, SLC16A4, SLC25A45, SLC26A2, SLC26A9, SLC29A1, SLC2A1, SLC39A2, SLC43A1, SLC44A4, SLC51A, SLC6A14, SLC6A20, SLC6A4, SLC7A11, SLC9A1, SLFN13, SLFN5, SLPI, SMAD3, SMAD9, SMC2, SMC4, SMPD1, SNX9, SOCS3, SPAG9, SPRR1A, SPRR2D, SPRR3, SSUH2, ST6GALNAC1, STEAP4, STMN1, STN1, STOM, STOX1, SUGCT, SYNE1, SYNM, TACC3, TACSTD2, TBC1D1, TBX2, TCEA3, TCF19, TCN1, TENT5A, TESC, TFAP2C, TFAP4, TFF1, TFF2, TGFA, TGFB1, TICAM1, TICRR, TIMELESS, TIMP2, TINAGL1, TIPARP, TIPE1, TJP1, TLCD2, TLR6, TM4SF1, TMBIM1, TMC7, TMCC1, TMCC3, TMEM106B, TMEM45A, TMPO, TMPRSS4, TMT1A, TNFRSF12A, TNFRSF21, TNFSF15, TNFSF9, TOB1, TONSL, TOP2A, TP53INP2, TPK1, TPMT, TPX2, TRANK1, TRIB1, TRIM29, TRIM31, TRIM40, TRNP1, TROAP, TSC22D2, TSC22D3, TSPAN1, TTC9, TTF2, TTK, TTPA, TUBB2A, TUBB3, TUBB6, TUFT1, TXK, UBE2C, UBE2T, UHRF1, ULBP2, UNC13D, UNG, UPP1, USP13, USP53, VAV3, VDAC2, VGLL3, VILL, VLDLR, VNN1, VSIR, VWA7, WDR62, WDR76, XAF1, XDH, XRCC2, YPEL5, ZBP1, ZBTB43, ZFP36, ZFYVE1, ZNF165, ZNF185, ZNF292, ZSWIM6, ZWINT
